Paper: PMC6297784
Source: Rummagene, which extracts columns of genes from supplementary tables. Genes are given as human symbols even where the study used another organism, and not in the table's order.

Column: mmr-19-01-0115.nxml--Gene
Caption: members of the MAPK family (MAP3K4, MAPK8, MAPKAPK5, MAP2K5, MAP2K4, MAP3K1), were summarized in **Table III**  Putative target genes involved in the microRNA-mRNA networkARRB1NLKPPP3CBMAPK8MAP3K4SOS1FGF1TRAF6RAP1AMAPKAPK5PPP5CASP3MAP2KMAP2K4DDITMAXNR4A1SRFIL1BPRKCBRELBMAP3K1
Genes (20): ARRB1 CASP3 FGF1 IL1B MAP2K4 MAP3K1 MAP3K4 MAPK8 MAPKAPK5 MAX NLK NR4A1 PPP3CB PPP5C PRKCB RAP1A RELB SOS1 SRF TRAF6
